Paper: PMC11874940
Gene lists read by software from the paper's tables and supplementary files (Rummagene). Names were converted to human gene symbols, whatever the organism studied; row order is not kept.

Column: peerj-13-18991-s001.docx-0-Gene
Genes (5): CPA3, KRT6A, GAPDH, GJB3, DKK1
